Paper: PMC12630104
Source: Rummagene, which extracts columns of genes from supplementary tables. Genes are given as human symbols even where the study used another organism, and not in the table's order.

Column: BNEO_NEO-2025-000694-mmc1.pdf-2-ASXL1
Genes (8): BCOR BCORL1 CALR CBL CEBPA CUX1 DDX41 EP300

Column: BNEO_NEO-2025-000694-mmc1.pdf-2-ETV6
Genes (8): EZH2 FLT3 GATA2 IDH1 IDH2 JAK2 KIT KRAS

Column: BNEO_NEO-2025-000694-mmc1.pdf-2-LUC7L2
Genes (8): MPL NF1 NPM1 NRAS PHF6 PRPF8 PTPN11 RAD21

Column: BNEO_NEO-2025-000694-mmc1.pdf-2-RUNX1
Genes (8): SETBP1 SF3B1 SMC3 SRSF2 STAG2 TP53 U2AF1 U2AF2

Column: BNEO_NEO-2025-000694-mmc1.pdf-3-Gene
Genes (12): ASXL1 BCOR CUX1 EP300 EZH2 KIT NF1 NRAS RUNX1 TET2 WT1 ZRSR2

Column: BNEO_NEO-2025-000694-mmc1.pdf-4-NF1
Genes (15): ASXL1 BCORL1 CALR CEBPA CUX1 EZH2 FLT3 PHF6 PRPF8 SETBP1 SRSF2 STAG2 TET2 TP53 U2AF1

Column: BNEO_NEO-2025-000694-mmc1.pdf-5-BCORL1
Genes (11): ASXL1 CBL CHEK2 ETV6 KRAS NF1 RAD21 RUNX1 SETBP1 TET2 U2AF1
